Paper: PMC5943968
Gene lists read by software from the paper's tables and supplementary files (Rummagene). Names were converted to human gene symbols, whatever the organism studied; row order is not kept.

Column: molecules-23-00007.nxml--Genes
Caption: were upregulated, as well as for miRNAs that were downregulated, in untreated CPT2-deficient fibroblasts (**Table 3**)  Putative targets transcripts of miRNAs of Table 1 and Table 2Putative target transcripts of miRNAs upregulated in CPT2-deficient fibroblasts:SIRT1STK11PRKAA1PRKAA2PRKAB1PPARGC1AALDH7A1ESR1ESRRANRF1NFE2L2TFAMPutative target transcripts of miRNAs downregulated in CPT2-deficient fibroblasts:Putative target transcripts of miRNAs upregulated after RSV treatment of CPT2-deficient fibroblasts:Putative target transcripts of miRNAs downregulated after RSV treatment of CPT2-deficient fibroblasts:
Genes (12): NFE2L2 PPARGC1A NRF1 TFAM ESRRA PRKAA2 ESR1 ALDH7A1 PRKAB1 SIRT1 STK11 PRKAA1
